Paper: PMC11576402
Source: Rummagene, which extracts columns of genes from supplementary tables. Genes are given as human symbols even where the study used another organism, and not in the table's order.

Column: mmc1.pdf-0-Unnamed_0
Genes (6): DUSP26, NADK2, PBX1, RGS18, TAS2R14, ZNF185
